Paper: PMC11709208
Gene lists read by software from the paper's tables and supplementary files (Rummagene). Names were converted to human gene symbols, whatever the organism studied; row order is not kept.

Column: medi-104-e41089.nxml-Table_3-Core_target; medi-104-e41089-s001.xlsx-Table_S4-gene_name
Genes (11): AKT1 AKT2 CASP8 CHUK IKBKB IKBKG IL1B MTOR NFKBIA PPP2CA TNF

Column: medi-104-e41089-s001.xlsx-Table_S1-Gene_name
Genes (52): AKT1 BAX BCL2 BCL2L1 BCL2L2 CASP3 CAT COL2A1 CYP19A1 DRD1 DRD2 DRD5 EPAS1 ESR1 F2 FOXO1 GHSR GLRA1 GLRA2 GLRA3 GLRB GPT GSTM1 GSTM2 HIF1A HSD11B1 HSD11B1L IL10 IL1B MAPT MLNR OPRD1 OPRK1 OPRL1 OPRM1 PDX1 PRKCA PRKCB PRKCD PRKCG PRKCQ PTPN1 PTPN2 SLC6A2 SLC6A3 STAR TDP1 TGFB1 TNF TRPV1 TRPV2 TRPV4

Column: medi-104-e41089-s001.xlsx-Table_S2-Gene_name
Genes (125): AFP AKT1 ALB APP AQP4 AVP BCHE BCL2 BDNF BMAL2 CAMK4 CCL2 CCL4 CD14 CD69 CHAT CHRM1 CLCA1 CLCA2 CLCA4 CREB1 CRMP1 CSF2 CX3CL1 CXCL1 CXCL2 DAPK2 DBI DENR DGUOK DLD DLG4 DNM1L EDN1 EPOR ESR1 F2 FBLIM1 FZD2 G6PD GABPA GABRA1 GABRB1 GABRG2 GC GCA GLS GLS2 GLUD1 GLUL GOPC GPT GRIA1 GRIN2B HIF1A HMOX1 HSPA5 IFNG IGF1 IL10 IL15 IL1B IL6 INSR INSRR ISYNA1 JAK2 LAMC2 LBP LTA MAOA MAOB MFN2 MMP9 MTFMT NBAS NFE2L2 NOS1 NOS2 NOX4 NR4A3 OPA1 OPRM1 OSCP1 PCK1 PIK3CA PIK3CB PIK3CD PIK3CG PINK1 PMEL PML POLG PRKDC PTEN PTGS1 S100B S1PR2 SERPINA3 SH2D1A SLC1A2 SLC25A1 SLC25A13 SMUG1 SOD1 SPDEF STAT3 STIL STS TAAR1 TGFB1 TGFBR2 TGM2 THBS1 TNF TSPO TTR TWNK UBE2Z UCP2 USE1 UTRN WNT5A XIAP XPR1

Column: medi-104-e41089-s001.xlsx-Table_S3-node1
Genes (46): AKT1 AKT2 AKT3 BCL2 BIRC3 CASP8 CHUK CUL2 EGLN1 ELOC EP300 ESR1 F2 FGA FGG FOXO3 GPT GSK3B HIF1A HIF1AN IKBKB IKBKG IL10 IL10RA IL1B MAP3K7 MTOR NFKBIA NOS3 OPRM1 PDPK1 PPME1 PPP2CA PPP2R1A PPP2R1B PPP2R2A PPP2R3B PPP2R5C PTPA RIPK1 SERPINC1 TAB2 TNF TNFRSF1B TRADD TRAF2

Column: medi-104-e41089-s001.xlsx-Table_S3-node2
Genes (49): AKT1 AKT2 AKT3 BCL2 BIRC3 CASP8 CHUK CUL2 EGLN1 EP300 ESR1 F2 F9 FGA FGG FOXO3 GPT GSK3B HIF1A HIF1AN IKBKB IL10 IL10RA IL1B MAP3K7 MTOR NFKBIA NOS3 OPRM1 PDPK1 PPME1 PPP2CA PPP2R1A PPP2R1B PPP2R2A PPP2R3B PPP2R5A PPP2R5C PTPA RIPK1 SERPINC1 TAB2 TGFB1 TNF TNFRSF1A TNFRSF1B TRADD TRAF2 VHL
